Paper: PMC3262584
Gene lists read by software from the paper's tables and supplementary files (Rummagene). Names were converted to human gene symbols, whatever the organism studied; row order is not kept.

Column: IJBC2011-142763.nxml--Gene_symbol; IJBC2011-142763.pdf-1-Gene
Caption: for 15 probes between tumors from patients with lymph node metastases and those without (**Table 2**)  Fifteen probes demonstrating significant differences in expression level between tumors with and without lymph node metastases. KIAA1609 and SLC27A2 were represented by multiple probesGenes downregulated in node-positive primary tumorsABCC8BATFIGFBP6MRPL40SLC27A2Genes upregulated in node-positive primary tumors—aAURKAKIAA1609KIF23PLCB1RPL13TCP1TGFA
Genes (12): KIF23, TGFA, PLCB1, BATF, MEAK7, MRPL40, AURKA, TCP1, ABCC8, RPL13, SLC27A2, IGFBP6
